Source: Rummagene, which extracts columns of genes from supplementary tables. Genes are given as human symbols even where the study used another organism, and not in the table's order.

Genes (62): ADSS2 AKR1C1 ALPL AMBP ANPEP APOA4 ATP6AP2 ATP6V1A B3GNT3 C4A CALML5 CARHSP1 CD44 CEACAM1 CFB COCH CRISP3 CRTAC1 CST2 CST5 DDT DEFA3 EFEMP2 FCRL5 FGB GALNT2 GANAB GLUL H1-2 HSPG2 IGLL1 IGLL5 IQGAP1 LDHB LMAN2 LOC102724197 LRFN1 LYPLA1 MAN2B1 MAPK3 MELTF MPO MUC16 NAPA NHERF1 PDCD10 PDIA6 PLG PPM1L PRSS8 PSMA5 PTPRJ PTPRS RHOA SERPINA3 SORD SORT1 TGM2 TLR2 UBA52 VSIG10L WFDC2
Column: 41598_2017_13817_MOESM3_ESM.xls-Supplementary_Table_S2-Unnamed_3
Caption: proteins (DEPs) in TF and 161 DEPs in LF (fold-change > 2) (Supplementary Table **S2**)  Supplementary Table S2

Genes (95): ACTG1 ACTN4 ALDH1A1 ALDOA ANG ANXA11 ANXA3 ANXA4 ANXA5 APOA1 APOH ASS1 BTD C4B CALM1 CALU CANT1 CBR1 CCT2 CDH1 CFH CLU CMPK1 CNDP2 COMT CST3 CTSD DCD DNAJC3 EEF2 ENO1 F5 FBP1 FGA FGB FGG GANAB GAPDH GC GLRX GM2A GPX3 HP HPX HSP90AA1 HSP90B1 HSPA1A HSPA5 ITIH1 JCHAIN KNG1 LDHA LPO LRG1 MIF MYL6 NCCRP1 NME2 NUCB2 ORM1 ORM2 P4HB PAM PCBP1 PEBP1 PFN1 PGLS PKM PLA2G2A PLIN3 PLS3 PLTP PRDX1 PRKCSH PROM1 PRR4 PSME1 RNH1 S100A4 SCGB2A1 SELENBP1 SERPINA3 SERPINC1 SERPING1 SFN SFRP1 SLPI SOD1 TF TIMP1 TPP1 UBA1 WDR1 YWHAB YWHAZ
Column: 41598_2017_13817_MOESM3_ESM.xls-Supplementary_Table_S2-Unnamed_6
Caption: proteins (DEPs) in TF and 161 DEPs in LF (fold-change > 2) (Supplementary Table **S2**)  Supplementary Table S2

Genes (38): APCS ATP6AP1 AZGP1 CALML5 CASP14 CEACAM1 CFL1 CSTA CSTB CTSL DSC2 DSP GCNT3 HBA1 HBB KRT2 LAP3 LCN1 LCN2 LGALS3 LYZ PRDX4 S100A11 S100A7 S100A8 S100A9 SBSN SCGB1D1 SERPINB2 SERPINB3 SERPINB5 SERPINI1 SMR3B TTR TUFM UBA52 WFDC2 ZG16B
Column: 41598_2017_13817_MOESM3_ESM.xls-Supplementary_Table_S2-Unnamed_9
Caption: proteins (DEPs) in TF and 161 DEPs in LF (fold-change > 2) (Supplementary Table **S2**)  Supplementary Table S2

Genes (1045): A1BG A2M A2ML1 AARS1 ABCC2 ABHD14B ABI1 ACAT2 ACP1 ACP3 ACP7 ACSL1 ACTA1 ACTB ACTBL2 ACTG1 ACTN4 ACTR1A ACTR2 ACTR3 ADAM10 ADAM15 ADAM9 ADGRG1 ADGRG6 ADGRV1 ADH1A ADH1C ADH5 ADH7 ADIRF ADK ADM2 ADPRS ADRM1 ADSS2 AGA AGR2 AGT AHCY AHCYL1 AHCYL2 AHNAK AHSG AK1 AKAP6 AKR1A1 AKR1C1 AKR7A2 ALAD ALDH1A1 ALDH1A3 ALDH3A1 ALDH7A1 ALDH9A1 ALDOA ALDOC ALPL AMBP AMY1A ANG ANGPT1 ANGPTL1 ANKRD16 ANO1 ANPEP ANXA1 ANXA11 ANXA2 ANXA3 ANXA4 ANXA5 ANXA6 ANXA7 ANXA9 AP1M2 AP2A1 APCDD1L APEH APOA1 APOA2 APOA4 APOB APOBEC3A APOC1 APOC3 APOD APOE APOH APRT AQP5 ARF1 ARF4 ARF5 ARF6 ARFIP1 ARG1 ARHGAP1 ARHGDIA ARHGDIB ARL3 ARPC1A ARPC1B ARPC2 ARPC3 ARPC4 ARPC5 ARPC5L ARSA ART3 ASAH1 ASS1 ATF6B ATF7IP ATIC ATOX1 ATP5F1A ATP6AP1 ATP6AP2 ATP6V1A ATP6V1B2 ATP6V1E1 ATP6V1G2 ATRN AZGP1 B2M B3GAT3 B3GNT3 B3GNT7 B4GALT1 B4GALT4 B4GALT5 B4GAT1 BACH2 BANF1 BCAS1 BDH2 BFSP1 BKGD BLTP2 BLVRA BLVRB BMP3 BRAF BRAP BTD C1GALT1C1 C1QC C1QTNF1 C1R C1RL C1orf116 C1orf56 C2 C3 C4B C5 C9 CA2 CA6 CADM4 CALM1 CALML3 CALML5 CALR CALU CANT1 CAP1 CAPG CAPN1 CAPN2 CAPNS1 CAPS CAPZA1 CAPZA2 CAPZB CARHSP1 CASP14 CASP3 CAST CAT CBR1 CBR3 CCDC6 CCDC73 CCDC97 CCL28 CCT2 CCT3 CCT4 CCT5 CCT6A CCT8 CD14 CD44 CD55 CD59 CD9 CDC42 CDC5L CDH1 CDK5RAP2 CDV3 CEACAM1 CEACAM5 CFB CFD CFH CFL1 CHI3L2 CHID1 CHL1 CHMP4B CHST14 CIC CKAP4 CLEC3B CLIC1 CLINT1 CLN5 CLSTN1 CLU CMPK1 CNDP2 CNNM3 COCH COL6A1 COL6A2 COL9A3 COMT CORO1B COX16 COX6B1 CP CPD CPPED1 CPQ CRABP2 CRELD1 CRIM1 CRIP1 CRIP2 CRISP3 CRISPLD1 CRK CRNN CROCC CRTAC1 CRYAB CRYM CRYZ CSRP1 CST1 CST2 CST3 CST4 CST5 CST6 CSTA CSTB CTBS CTSA CTSB CTSC CTSD CTSF CTSG CTSH CTSL CTSS CTSV CTSZ CTTN CUTA CX3CL1 CXCL1 CXCL10 CXCL17 CXCL3 CZIB DAG1 DBI DBNL DCD DCTN2 DCXR DDAH1 DDAH2 DDR1 DDT DDX1 DDX19A DEFA3 DEFB1 DERA DHX9 DKK4 DMBT1 DNAH9 DNAJB1 DNAJB9 DNAJC3 DNASE2 DNER DNPEP DPP3 DPP4 DPP7 DPYSL3 DSC1 DSC2 DSG1 DSG3 DSP DSTN DUSP23 DYNLL2 DYNLRB1 EDA EDN3 EEF1D EEF2 EFCAB14 EFEMP1 EFEMP2 EFHD2 EGF EIF1 EIF4A1 EIF4A2 EIF4E EIF4H EIF5 EIF5A EIF6 ELN ELOB EML2 ENO1 ENPP1 ENPP3 ENSA EPB41L1 EPCAM EPHA7 EPS8L2 ERAP1 ERICH5 ERO1A ERP29 ERP44 ESD EVPL EZR F11R F12 F2 F5 FABP4 FABP5 FAM20A FAM3B FAM3C FAM3D FBLN1 FBLN5 FBN3 FBP1 FBP2 FCRL5 FDCSP FGA FGB FGG FKBP1A FLNB FLNC FMOD FN1 FOLH1 FOLR1 FRMPD2 FSTL1 FUCA1 FUCA2 FURIN FUT3 FUT6 G6PD GAA GALK1 GALM GALNT1 GALNT2 GALNT3 GALNT4 GALNT5 GALNT6 GALNT7 GANAB GAPDH GART GAS6 GBP2 GC GCHFR GCNT3 GDI1 GDI2 GFPT1 GFUS GGCT GGH GGT6 GIPC1 GLA GLB1 GLG1 GLO1 GLOD4 GLRX GLRX3 GLTP GLUL GM2A GMDS GMPPA GMPPB GMPR2 GNB1 GNPDA1 GNPTG GNS GOLM1 GOLM2 GOT1 GPD1L GPI GPRC5B GPX1 GPX2 GPX3 GRHPR GRN GSN GSR GSS GSTO1 GSTP1 GSTT1 GSTZ1 GUK1 H1-2 H1-6 H2AC14 H2BC13 H3-5 H4C1 H6PD HAGH HDDC2 HDGF HEBP2 HEXA HEXB HGS HINT1 HLA-B HLA-C HMGB1 HNRNPA1L2 HNRNPA2B1 HNRNPD HOPX HP HPX HRG HS3ST3B1 HS3ST6 HSP90AA1 HSP90AB1 HSP90B1 HSPA13 HSPA4 HSPA5 HSPA8 HSPB1 HSPG2 HTRA1 HYOU1 ICAM1 IDH1 IDUA IGF1 IGF2R IGFBP2 IGFBP3 IGFBP6 IGFBP7 IGLL1 IGLL5 IGSF8 IL19 IL1RN IL34 IMPA1 INTS1 IQGAP1 IQSEC2 ISOC1 IST1 ITFG1 ITGBL1 ITIH4 ITPA IVL JCHAIN JUP KARS1 KIAA0319L KIAA1958 KIF20B KIF25 KIT KLK14 KLK7 KLKB1 KNG1 KPRP KRT18 LACRT LAMB2 LAMC1 LAP3 LASP1 LCN1 LCN2 LCOR LCP1 LDHA LDHB LECT2 LFNG LGALS3 LGALS3BP LGALS7 LGMN LIPH LMAN1 LMAN2 LMNA LMO7 LOC102724197 LPO LRFN1 LRG1 LRRC26 LSAMP LSR LTA4H LTBP1 LTBP3 LTF LXN LYPD2 LYPD3 LYPLA1 LYZ MAN1A1 MAN2A1 MAN2B1 MAN2B2 MANBA MANF MANSC1 MAPK1 MAPK15 MAPK3 MAPRE1 MB MBTPS1 MCFD2 MDH1 MDH2 MDK MELTF MESD MFGE8 MGAT1 MGAT2 MGAT5 MGP MIA MIA3 MIEN1 MIF MINPP1 MMP14 MMP16 MMP7 MOGS MPO MPST MSLN MSN MTAP MTHFD1 MTPN MUC1 MUC16 MUC5B MUCL1 MVK MXRA5 MYDGF MYH14 MYH8 MYH9 MYL1 MYL12A MYL6 MYO18B MYO3A MYRF MZB1 NACA NAGA NAGK NAGLU NAMPT NAPA NAPRT NARS1 NAV2 NCCRP1 NDRG2 NEBL NEDD8 NEU1 NHERF1 NIBAN2 NIT2 NME1 NME2 NME3 NPC2 NPDC1 NPEPPS NPNT NQO1 NSF NSFL1C NT5C NUCB1 NUCB2 NUDT5 NUTF2 OAF OBP2B OLA1 OPRPN ORM1 ORM2 OS9 OSTF1 OTUB1 P4HB PABPC1 PABPC3 PAFAH1B1 PAFAH1B2 PAICS PAK2 PAM PANK2 PARK7 PCBD1 PCBP1 PCBP2 PCDHGB7 PCDHGC3 PCMT1 PDCD10 PDCD6IP PDGFA PDGFC PDIA3 PDIA4 PDIA6 PDLIM1 PDLIM5 PDXK PEAK3 PEBP1 PEBP4 PEPD PF4 PFDN1 PFDN2 PFDN6 PFKL PFN1 PFN2 PGAM1 PGD PGK1 PGLS PGM1 PGM2 PGM3 PGRMC1 PHGDH PHYHD1 PI3 PIGR PIP PITPNA PITPNB PKM PLA2G2A PLA2R1 PLD3 PLD5 PLG PLIN3 PLOD1 PLOD2 PLOD3 PLS3 PLTP PNPLA8 PODXL PON3 POPDC2 PPA1 PPIA PPIB PPIC PPIL1 PPL PPM1A PPM1L PPP1CB PPP1R7 PPP2CA PPT1 PRCP PRDX1 PRDX2 PRDX4 PRDX5 PRDX6 PRELP PREP PRKAR2A PRKCSH PRNP PROM1 PRPS1 PRR27 PRR4 PRSS22 PRSS23 PRSS3 PRSS8 PRTN3 PSAP PSAT1 PSCA PSMA1 PSMA3 PSMA4 PSMA5 PSMA7 PSMB1 PSMB2 PSMB4 PSMB8 PSMD11 PSMD4 PSMD5 PSMD9 PSME1 PSME2 PTBP1 PTGR1 PTK7 PTN PTPRF PTPRJ PTPRS PTRHD1 PTTG1IP PUS3 PYCARD PYGB PYGL QDPR QPCT QSOX1 RAB10 RAB11A RAB1B RAB2A RAB35 RAB6B RAC1 RAD23B RAN RAP1A RAP1B RARRES1 RARRES2 RBP4 RCN1 RHOA RNASE1 RNASE4 RNASET2 RNF112 RNF185 RNH1 RNPEP RPL30 RPS12 RPS14 RPS6KA3 RRBP1 RYR2 S100A10 S100A11 S100A14 S100A16 S100A4 S100A6 S100A7 S100A8 S100A9 S100P SAA1 SAA2 SBSN SCEL SCGB1D1 SCGB1D2 SCGB2A1 SCIN SCLT1 SCN10A SCP2 SCRG1 SCRN1 SCRN2 SDCBP SDF4 SEC31A SELENBP1 SELENOP SEMA3E SEMA3G SERPINA1 SERPINA3 SERPINB1 SERPINB2 SERPINB3 SERPINB4 SERPINB5 SERPINB6 SERPINC1 SERPINF1 SERPING1 SERPINI1 SEZ6L2 SFN SFRP1 SGSH SH3BGRL SH3BGRL3 SH3GL1 SH3GLB2 SHISA5 SHMT1 SIAE SIL1 SIRPB1 SLC13A2 SLC34A2 SLC38A10 SLC3A2 SLIT3 SLK SLPI SMOC1 SMPD1 SMPDL3A SMR3A SMR3B SNCG SND1 SNF8 SNX2 SOD1 SOD3 SORD SORL1 SORT1 SOSTDC1 SPARCL1 SPCS3 SPINT1 SPOCK3 SPRING1 SPRR1A SPRR1B SPRR2A SPRR3 SPTAN1 SRPRA ST13 ST3GAL1 ST3GAL4 ST3GAL6 ST6GAL1 ST6GALNAC6 STARD10 STAT1 STAU1 STIP1 STK26 STRAP STXBP5 SULF2 SUMF2 SUMO4 SZRD1 TACSTD2 TAGLN2 TALDO1 TATDN1 TAX1BP3 TBCA TCN1 TCN2 TCP1 TF TGFBI TGM2 THBS1 TIMP1 TIMP2 TKFC TKT TLR2 TMED4 TMEM132A TMSB10 TMSB4X TNFRSF19 TNFSF10 TNFSF13 TNXB TOLLIP TOM1 TOR1A TOR1B TP53I3 TPD52 TPD52L1 TPD52L2 TPI1 TPM3 TPM4 TPP1 TPPP3 TPT1 TRIM16 TRIM23 TRMT1 TRMT10B TSC22D1 TSN TSPAN1 TSTD1 TTR TUBA1A TUBA1B TUBB TUBB4B TUFM TWF1 TWF2 TXN TXNDC17 TXNDC5 TXNL1 TYMP UBA1 UBA52 UBE2K UBE2L3 UBE2N UBE2V2 UBQLN1 UGGT1 UGP2 ULK3 UMPS UPK3BL1 USP14 USP5 VASP VAT1 VCL VCP VEGFB VIM VPS13C VPS28 VPS36 VPS4B VSIG10L VTN VWA1 VWA5A WARS1 WASF1 WASL WDR1 WFDC2 WHAMM XDH XPNPEP1 XYLT1 XYLT2 YBX3 YIPF3 YWHAB YWHAE YWHAG YWHAH YWHAQ YWHAZ ZG16B ZIM3 ZNF185
Column: 41598_2017_13817_MOESM2_ESM.xls-Supplementary_Table_S1-Unnamed_1
Caption: proteins mapped to 1671 genes were identified in TF and LF samples (Supplementary Table **S1**)  Supplementary Table S1

Genes (1340): A1BG A2M AARS1 ABCE1 ABHD14B ABHD8 ABI1 ACAT2 ACO1 ACP1 ACP3 ACTA1 ACTB ACTBL2 ACTG1 ACTN1 ACTN4 ACTR1A ACTR1B ACTR2 ACTR3 ADGRG6 ADGRV1 ADH1B ADH1C ADH5 ADH7 ADIRF ADK ADRM1 ADSL ADSS2 AFM AGA AGR2 AGRN AGT AHCY AHCYL2 AHNAK AHSG AIMP1 AIP AK1 AK2 AK3 AKR1A1 AKR1B1 AKR1C1 AKR1C2 AKR1D1 AKR7A2 ALAD ALDH16A1 ALDH1A1 ALDH1A3 ALDH1L1 ALDH2 ALDH3A1 ALDH4A1 ALDH7A1 ALDH9A1 ALDOA ALDOC ALOX12B ALPL AMBP AMY1A ANG ANGPT1 ANGPTL1 ANP32A ANPEP ANXA1 ANXA11 ANXA2 ANXA3 ANXA4 ANXA5 ANXA6 ANXA7 ANXA8L1 AP1B1 AP2A1 AP2A2 AP2B1 APCS APEH APEX1 APIP APOA1 APOA2 APOA4 APOB APOC1 APOC2 APOC3 APOD APOE APOF APOH APOL1 APOM APPL2 APRT ARCN1 ARF1 ARF4 ARF6 ARFIP1 ARHGAP1 ARHGDIA ARHGDIB ARL3 ARPC1A ARPC1B ARPC2 ARPC3 ARPC4 ARPC5 ARPC5L ARRB1 ARSA ASAH1 ASS1 ATF6B ATG3 ATIC ATOX1 ATP1A3 ATP1B1 ATP5F1A ATP5F1B ATP5PO ATP6AP1 ATP6AP2 ATP6V1A ATP6V1B2 ATP6V1D ATP6V1E1 ATP6V1F ATP6V1G2 ATP6V1H ATRN AZGP1 B2M B3GAT3 B3GNT3 B4GALT5 B4GAT1 BACH2 BAG1 BAG3 BAG6 BAIAP2 BAX BBOX1 BCAS1 BCHE BDH2 BFSP1 BKGD BLMH BLVRA BLVRB BPNT1 BROX BTD C19orf33 C1QA C1QB C1QC C1R C1RL C1S C1orf116 C1orf56 C2 C3 C4A C4B C4BPA C4BPB C4orf36 C5 C6 C7 C8A C8B C8G C9 CA13 CA8 CAB39 CAB39L CABLES1 CAD CALM1 CALML3 CALML5 CALR CALU CAMP CAND1 CANT1 CAP1 CAPG CAPN1 CAPN13 CAPN2 CAPNS1 CAPS CAPZA1 CAPZA2 CAPZB CASP14 CAST CAT CBR1 CBR3 CCDC43 CCDC6 CCDC73 CCDC97 CCL28 CCT2 CCT3 CCT4 CCT5 CCT6A CCT7 CCT8 CD14 CD44 CD55 CD59 CD5L CD81 CD9 CDC37 CDC42 CDC5L CDH1 CDK4 CDSN CDV3 CEACAM1 CEACAM7 CEP85L CFB CFD CFH CFHR1 CFHR2 CFHR4 CFI CFL1 CFP CHI3L1 CHI3L2 CHID1 CHKB CKMT1A CLEC3B CLIC1 CLINT1 CLN5 CLSTN1 CLTB CLTC CLU CMPK1 CNBP CNDP1 CNDP2 CNN2 CNTLN COASY COCH COL18A1 COL6A1 COL9A3 COMMD9 COMP COMT COPA COPB1 COPB2 COPE COPG2 COPS2 COPS3 COPS4 COPS7A COPZ1 CORO1A CORO1B COX5B COX7A2 CP CPB2 CPN1 CPN2 CPNE1 CPNE2 CPPED1 CPQ CRABP2 CRIP1 CRIP2 CRISP3 CROCC CRP CRTAC1 CRYAB CRYL1 CRYZ CS CSF1R CSK CSRP1 CST1 CST2 CST3 CST4 CST5 CSTA CSTB CTBS CTNNA1 CTPS1 CTSB CTSC CTSD CTSF CTSG CTSH CTSL CTSS CTSZ CTTN CUL3 CUTA CXCL10 CXCL17 CYP4V2 CYP8B1 CYRIA CYRIB CZIB DAG1 DARS1 DBI DBNL DCD DCPS DCTN1 DCTN2 DCTN4 DCXR DDAH1 DDAH2 DDB1 DDI2 DDT DDX1 DDX39B DDX3Y DDX6 DECR1 DEFA3 DERA DFFA DGKB DKK4 DLGAP3 DLST DMBT1 DNAJC3 DNASE2 DNER DNM1L DNM2 DNPEP DNPH1 DPP3 DPP7 DPYD DPYSL3 DRG1 DSC1 DSC2 DSC3 DSG1 DSG2 DSP DSTN DUSP23 DUSP3 DYNC1H1 DYNC1LI2 DYNLL2 DYNLRB1 ECH1 ECHDC1 ECM1 EDN3 EEF1B2 EEF1D EEF1G EEF2 EFEMP1 EFHD2 EHD1 EIF1 EIF2S2 EIF2S3B EIF3A EIF3F EIF3L EIF4A1 EIF4A2 EIF4B EIF4E EIF4G1 EIF4H EIF5 EIF5A EIF5A2 EIF6 ELN ELOC EML2 EML4 ENO1 ENOPH1 EPB41L1 EPCAM EPS8L2 ERAP1 ERH ERO1A ERP29 ERP44 ESD ETF1 ETFA ETHE1 EVPL EWSR1 EXOC2 EZR F10 F11 F11R F12 F13A1 F13B F2 F5 F9 FABP5 FAM20A FAM3B FAM3D FARSB FBLN2 FBP1 FBP2 FBXL8 FBXO2 FCGBP FCGR3A FCN3 FDCSP FDPS FETUB FGA FGB FGG FH FHL1 FKBP1A FKBP3 FKBP4 FLII FLNB FMOD FN1 FN3KRP FOLH1 FOLR1 FTH1 FTL FUBP1 FUCA1 FURIN FUT6 G3BP2 G6PD GALE GALM GALNT3 GALNT4 GALNT5 GALNT6 GALNT7 GAN GANAB GAPDH GART GAS6 GATD3 GC GCHFR GCNT3 GDI1 GDI2 GET3 GFPT1 GFUS GGT6 GLG1 GLI2 GLO1 GLOD4 GLRX GLUD1 GLUL GM2A GMDS GMPPA GMPPB GMPR2 GNA11 GNAI1 GNAI2 GNAT1 GNB1 GNB2 GNB4 GNG12 GNPDA1 GNPTG GOLM1 GOT1 GPD1L GPI GPLD1 GPX1 GPX2 GPX3 GPX4 GRHL1 GRHPR GRN GSDMD GSK3B GSN GSR GSS GSTA3 GSTA5 GSTM1 GSTM5 GSTO1 GSTP1 GSTT1 GSTZ1 GUK1 GYG1 H1-2 H1-3 H1-5 H2AC14 H2AC20 H2AC6 H2BC13 H3-5 H4C1 HABP2 HADHB HARS1 HBB HDGF HDHD2 HEBP2 HEXA HEXB HGS HINT1 HLA-A HLA-E HLA-G HLCS HMGB1 HNRNPA0 HNRNPA1 HNRNPA2B1 HNRNPCL1 HNRNPD HNRNPH2 HNRNPK HNRNPL HNRNPM HNRNPU HOMER2 HP HPR HPRT1 HPX HRG HSD17B4 HSP90AA1 HSP90AB1 HSP90B1 HSPA13 HSPA4 HSPA5 HSPA8 HSPA9 HSPB1 HSPE1 HSPG2 HSPH1 HTRA1 HYOU1 IDH1 IDUA IFI16 IFI35 IGF1 IGF2 IGFALS IGFBP2 IGFBP3 IGFBP6 IGFBP7 IGLL1 IGLL5 IL18 IL19 IL1RN IMPA1 IMPDH2 IPO4 IQGAP1 IRGQ ISOC1 ISYNA1 ITGBL1 ITIH1 ITIH2 ITIH3 ITIH4 ITPA JCHAIN JMJD7 JUP KARS1 KATNAL2 KHSRP KIAA0319L KIF21A KIF5B KLK6 KLKB1 KNG1 KPLCE KPNB1 KPRP KRAS KRT18 KRT6B KYNU L1TD1 LACRT LAMP1 LANCL2 LAP3 LASP1 LBP LCAT LCN1 LCN2 LCP1 LDHA LDHB LFNG LGALS1 LGALS3 LGALS3BP LGALSL LGMN LHPP LIMA1 LIN7C LMAN1 LMAN2 LMNA LMO7 LPA LPO LPP LRG1 LRRC47 LSP1 LSR LTA4H LTBP1 LTF LUM LXN LYPD2 LYPLA1 LYZ MACROH2A1 MAL2 MAN2B2 MANBA MANSC1 MAP4 MAPK1 MAPK13 MAPK1IP1L MAPK3 MAPRE1 MASP1 MASP2 MAT2A MAT2B MB MCM9 MCTS1 MDH1 MDH2 MDK MELTF METAP1 MFGE8 MGAT1 MGP MIA MIF MINPP1 MME MMP16 MMP2 MMP3 MMP7 MMP9 MNDA MOCS2 MPI MPO MSLN MSN MST1 MTAP MTHFD1 MTPN MTUS2 MUC1 MUC16 MUC4 MUCL1 MVB12A MVB12B MVK MVP MYG1 MYH14 MYH9 MYL1 MYL12A MYL6 MYLK MYO1C MYO3A MYOF MYOT NACA NACA2 NAE1 NAGA NAGK NAGLU NAMPT NANS NAP1L4 NAPA NAPRT NARS1 NAXE NCCRP1 NDRG1 NDRG2 NEU1 NFE2L1 NHERF1 NHLRC2 NIBAN1 NIBAN2 NIF3L1 NIT1 NIT2 NME1 NME2 NME3 NPC2 NPEPPS NQO1 NQO2 NSF NSFL1C NT5C NT5DC1 NUCB1 NUCB2 NUCLEOLIN NUDT14 NUDT5 NUTF2 OAF ODAD4 OLA1 OPRPN ORM1 ORM2 OS9 OSBP OTUB1 OXSR1 P4HB PA2G4 PABPC1 PACSIN2 PAFAH1B1 PAFAH1B2 PAFAH1B3 PAICS PAIP1 PAK2 PAM PARK7 PBDC1 PCBD1 PCBP1 PCBP2 PCLO PCMT1 PCOLCE PCYOX1 PDAP1 PDCD10 PDCD4 PDCD5 PDCD6 PDCD6IP PDGFC PDIA3 PDIA4 PDIA6 PDLIM1 PDLIM5 PDXK PEBP1 PEBP4 PEF1 PEPD PFDN1 PFDN2 PFDN5 PFDN6 PFKL PFKM PFKP PFN1 PFN2 PGAM1 PGD PGK1 PGLS PGLYRP2 PGM1 PGM2 PGM3 PHGDH PHPT1 PHYHD1 PI16 PI3 PICALM PIGR PIK3IP1 PIP PITHD1 PITPNA PITPNB PKM PLA2G2A PLEC PLEKHF2 PLG PLIN3 PLOD1 PLPBP PLS1 PLS3 PLTP PLXNB2 PMM2 PNP PNPO PODXL POF1B PON1 PON3 PPA1 PPCS PPIA PPIB PPIC PPIL3 PPL PPM1L PPP1CA PPP1CB PPP1CC PPP1R13L PPP1R7 PPP2CA PPP2R1A PPP3CA PPP6C PPT1 PRDX1 PRDX2 PRDX3 PRDX4 PRDX5 PRDX6 PREP PRG4 PRKAR2A PRKCSH PROC PROM1 PROS1 PRPSAP1 PRPSAP2 PRR27 PRR4 PRSS22 PRSS23 PRSS8 PRTN3 PSAP PSAPL1 PSAT1 PSCA PSMA1 PSMA2 PSMA3 PSMA4 PSMA5 PSMA6 PSMA7 PSMB1 PSMB2 PSMB3 PSMB4 PSMB5 PSMB6 PSMB8 PSMB9 PSMC1 PSMC3 PSMD1 PSMD11 PSMD14 PSMD2 PSMD3 PSMD4 PSMD6 PSMD9 PSME1 PSME2 PSMF1 PTBP1 PTER PTGDS PTGES3 PTGR1 PTGR2 PTN PTP4A2 PTPA PTPN6 PTPRF PTPRS PTRHD1 PYCARD PYGB PYGL PYHIN1 PYM1 PZP QDPR QPCT QSOX1 RAB10 RAB11A RAB11B RAB1A RAB25 RAB27B RAB2A RAB3D RAB5B RAB6B RAB7A RAB8A RABGGTA RAC1 RACK1 RAD23B RAN RANBP1 RAP1A RARRES1 RBP1 RBP4 RCC2 RCN1 RDX RECK RHOA RHOG RNASE4 RNASET2 RNH1 RNPEP RO60 RPL11 RPL12 RPL13 RPL14 RPL18 RPL19 RPL22 RPL23 RPL27A RPL30 RPL7A RPLP1 RPLP2 RPS10 RPS11 RPS12 RPS13 RPS14 RPS15A RPS16 RPS18 RPS19 RPS2 RPS20 RPS21 RPS25 RPS27A RPS28 RPS3 RPS3A RPS5 RPS6 RPS6KA3 RPSA RRBP1 RTCA RTCB RTRAF RUVBL1 S100A10 S100A11 S100A12 S100A13 S100A16 S100A4 S100A6 S100A7 S100A7A S100A8 S100A9 S100P SAA1 SAA4 SAMHD1 SAR1B SBSN SCEL SCGB1D1 SCGB1D2 SCGB2A1 SCIN SCLT1 SCP2 SCRG1 SCRN2 SDCBP SDF4 SEC13 SEC23A SEC31A SELENBP1 SELENOP SERBP1 SERPINA1 SERPINA10 SERPINA3 SERPINA4 SERPINA5 SERPINA6 SERPINB1 SERPINB12 SERPINB2 SERPINB3 SERPINB5 SERPINB6 SERPINB8 SERPINC1 SERPIND1 SERPINF1 SERPINF2 SERPING1 SERPINI1 SET SFN SFRP1 SH3BGRL SH3BGRL2 SH3BGRL3 SH3GL2 SH3GLB2 SHBG SHMT1 SIGLEC16 SIL1 SIRPA SKP1 SLC12A2 SLC38A10 SLIT3 SLK SLPI SMPD1 SMR3A SMR3B SNCG SND1 SNF8 SNRPD3 SNRPE SNU13 SNX1 SNX12 SNX2 SNX3 SNX5 SNX9 SOD1 SOD2 SOD3 SORD SORL1 SORT1 SPARCL1 SPINK5 SPOCK2 SPRR1B SPRR3 SPSB4 SPTAN1 SPTBN1 SPTBN2 SQOR SRI SRP9 SRSF1 SSB SSH3 ST3GAL1 STARD10 STAT1 STAT2 STAU1 STEAP4 STIL STIP1 STK26 STK39 STMN1 STOM STXBP2 STXBP5 SUB1 SUGT1 SULT1A1 SUMF2 SUMO4 SWAP70 SYNCRIP SYNE2 TAB1 TACC2 TACSTD2 TAGLN2 TALDO1 TARS1 TATDN1 TAX1BP3 TBCA TCEA1 TCN1 TCP1 TES TF TFF1 TGFB2 TGFBI TGM2 TGM3 THBS1 THBS4 TIMP1 TIMP2 TJP3 TKFC TKT TLN1 TMEM132A TMEM198 TMSB10 TMSB4X TNFSF13 TOM1 TOMM34 TOP2A TP53I3 TPD52 TPD52L2 TPI1 TPM3 TPM4 TPMT TPP1 TPPP3 TPT1 TRAPPC3 TRIM23 TRIM29 TSG101 TSLIG3C TSPAN14 TSTD1 TTN TTR TUBA1A TUBA1B TUBB TUBB4B TUFM TWF1 TWF2 TXN TXNDC12 TXNDC17 TXNL1 TXNRD1 TYMP UAP1 UBA1 UBA52 UBA6 UBE2D3 UBE2K UBE2L3 UBE2M UBE2N UBE2V1 UBTD2 UBXN6 UCHL3 UCHL5 UFC1 UFM1 UGP2 UPF1 USP14 USP5 VARS1 VASN VAT1 VAV1 VCL VCP VDAC1 VIM VMA12 VPS13C VPS26A VPS29 VPS35 VPS36 VPS4B VTA1 VTN VWA1 VWA5A WARS1 WDFY1 WDR1 WDR13 WFDC2 WHAMM XPNPEP1 XPO7 XRCC6 YARS1 YTHDF1 YTHDF2 YWHAB YWHAE YWHAQ YWHAZ ZFPM2 ZG16B ZNF185 ZNRF4 ZYX
Column: 41598_2017_13817_MOESM2_ESM.xls-Supplementary_Table_S1-Unnamed_3
Caption: proteins mapped to 1671 genes were identified in TF and LF samples (Supplementary Table **S1**)  Supplementary Table S1

Paper: PMC5645331 (part 1 of 2)
